Paper: PMC4873330
Gene lists read by software from the paper's tables and supplementary files (Rummagene). Names were converted to human gene symbols, whatever the organism studied; row order is not kept.

Column: v1.xml-Table_2-Gene
Genes (10): AKR1C3, CYP11A1, CYP11B1, CYP11B2, ESR1, HSD17B2, IGF1R, IGFBP2, INSR, PRL
